Paper: PMC5983994
Gene lists read by software from the paper's tables and supplementary files (Rummagene). Names were converted to human gene symbols, whatever the organism studied; row order is not kept.

Column: mmr-17-06-8153.nxml--Top_10_genes
Caption: (Fig. 3). Nodes with top ten highest score in three algorithms were listed in **Table I**  List of top 10 highest scoring nodes in the protein-protein interaction networkESR1ITGA2TOP2ACDK1IGF1TXNRD1CFTRDCNFOXM1CYP2B6
Genes (10): AURKA BUB1 BUB1B CCNA2 CCNB2 CDK1 ESR1 ITGA2 PLK1 TOP2A

Column: mmr-17-06-8153.nxml--Top_10_genes_1
Genes (10): APOA1 CDK1 CXCL12 DCN ESR1 IGF1 ITGA2 TAT TOP2A TXNRD1

Column: mmr-17-06-8153.nxml--Top_10_genes_2
Genes (10): CDK1 CFTR CYP2B6 DCN ESR1 FOXM1 IGF1 ITGA2 TOP2A TXNRD1
